Source: Rummagene, which extracts columns of genes from supplementary tables. Genes are given as human symbols even where the study used another organism, and not in the table's order.

Genes (28): MYBPC3, NKX2-5, TBX20, ACTC1, DMPK, TPM1, TNNT2, DTNA, RBM20, RYR2, LAMP2, DMD, ALPK3, TTN, MIB1, DSP, PLN, TBX5, TMEM70, MYH7, HCN4, LDB3, NONO, SCN5A, DES, NNT, LMNA, PKP2
Column: diagnostics-14-00115.nxml-Table_1-Gene

Paper: PMC10871098
